Paper: PMC9283897
Gene lists read by software from the paper's tables and supplementary files (Rummagene). Names were converted to human gene symbols, whatever the organism studied; row order is not kept.

Column: Table_1.xlsx-Filtered-SYMBOL
Caption: included 2,072 down-regulated genes and only 7 genes were found to be up-regulated ( **Supplementary Table 1**)  Click here for additional data file
Genes (2016): AAGAB AARS1 AASDH AASDHPPT ABCB10 ABCB7 ABCC4 ABCD3 ABCE1 ABHD10 ABHD17B ABL2 ABRAXAS2 ACAA2 ACACA ACAD10 ACADM ACAP2 ACAT1 ACBD5 ACER3 ACLY ACO1 ACOT9 ACSL1 ACSL3 ACTL6A ACTR10 ACTR3 ACTR3B ACTR3C ACTR6 ACVR1B ADAM17 ADD3 ADNP2 ADPGK ADSL ADSS2 AEBP2 AFDN AFF4 AFG1L AFG2A AFG2B AFG3L2 AFTPH AGGF1 AGL AGO1 AGO3 AGO4 AGPAT5 AGPS AHCTF1 AHCYL1 AHSA1 AIDA AIFM1 AK3 AK4 AKAP10 AKAP11 AKAP9 AKR1C1 ALDH18A1 ALDH2 ALG2 ALG8 AMD1 AMMECR1L AMN1 ANAPC1 ANAPC15 ANAPC4 ANAPC7 ANGEL2 ANKMY2 ANKRD13A ANKRD13C ANKRD17 ANKRD27 ANKRD28 ANKRD36 ANKRD42 ANKRD50 ANKZF1 ANO10 ANO6 ANTXR2 AP1S2 AP2B1 AP3B1 AP3M1 APAF1 APC APEH APH1B API5 APIP APLP2 ARCN1 ARFGEF2 ARFIP1 ARGLU1 ARHGAP11B ARHGAP15 ARHGAP18 ARHGAP19 ARHGAP21 ARHGAP5 ARHGEF12 ARHGEF25 ARID2 ARID4B ARL14EP ARL15 ARL3 ARL5A ARL6IP6 ARMC10 ARPC2 ARPC5 ARPC5L ARPP19 ARRDC4 ASB3 ASB7 ASCC1 ASCC3 ASH2L ASNS ASNSD1 ASPH ATAD1 ATAD2 ATAD2B ATE1 ATF3 ATF6 ATF7IP ATF7IP2 ATG12 ATG4A ATG4C ATG5 ATIC ATL2 ATL3 ATMIN ATP11C ATP13A3 ATP1A1 ATP1B3 ATP2A2 ATP2B1 ATP2B4 ATP2C1 ATP6V0A2 ATP6V1B2 ATP6V1C1 ATP7B ATP9B ATPAF1 ATPSCKMT ATRN ATXN10 ATXN3 AVL9 AZIN1 B3GNT2 BAG1 BAG2 BAG5 BAHD1 BAZ1B BAZ2B BBS2 BBS5 BBS7 BBX BCAT1 BCCIP BCKDHB BCL2L13 BCLAF1 BCOR BCR BDP1 BET1 BIRC2 BIRC6 BIVM BIVM-ERCC5 BKGD BLMH BLOC1S2 BLOC1S6 BLTP1 BLTP3B BLZF1 BMPR1A BMS1 BNIP2 BORA BPNT1 BPNT2 BRCA1 BRD10 BRIP1 BRIX1 BROX BRWD1 BRWD3 BST2 BTAF1 BTBD10 BTBD7 BTK BTRC BUB1B BZW1 C18orf54 C1D C2CD5 C4orf46 CA8 CAB39 CAMLG CAND1 CAPN7 CARS1 CASP3 CASP6 CASP8AP2 CAV2 CBFB CBR4 CBX3 CCDC112 CCDC117 CCDC169-SOHLH2 CCDC18 CCDC47 CCDC82 CCDC88A CCDC90B CCDC91 CCDC93 CCNA2 CCNB1 CCNC CCNDBP1 CCNE1 CCNE2 CCNG2 CCNT2 CCP110 CCT3 CCT6A CCT8 CD47 CD58 CD9 CDC16 CDC40 CDC42BPA CDC42SE2 CDC50A CDC7 CDC73 CDK1 CDK12 CDK13 CDK19 CDK5RAP1 CDK5RAP2 CDKN2AIP CDYL CEBPZ CENPC CENPE CENPF CENPO CENPQ CEP104 CEP135 CEP170 CEP290 CEP295 CEP350 CEP43 CEP44 CEP55 CEP57 CEP57L1 CEP63 CEP70 CEP76 CEP78 CEP85 CEP85L CEPT1 CERT1 CETN3 CFAP20DC CFAP251 CFH CFLAR CHAF1B CHD1L CHD3 CHD8 CHD9 CHEK1 CHEK2 CHFR CHML CHMP2B CHPT1 CHRNA5 CHSY1 CKAP2 CLASP2 CLCC1 CLCN3 CLDN12 CLK4 CLOCK CLPTM1L CLSTN1 CLTC CMAS CMTM6 CMTR1 CNEP1R1 CNKSR3 CNOT10 CNOT6 CNOT6L CNOT8 CNST COCH COG2 COG5 COG6 COIL COMMD10 COMMD2 COMMD7 COP1 COPB1 COPB2 COQ10B COQ3 COX18 CPD CPEB4 CPED1 CPNE3 CPNE8 CPOX CPSF2 CPSF3 CRELD1 CRIPT CRLF3 CRLS1 CRY1 CSE1L CSGALNACT2 CSNK1A1 CSNK1G3 CSNK2A1 CT45A1 CT45A10 CTDSPL CTDSPL2 CTH CTNNA1 CTNNAL1 CTR9 CTSS CUL1 CUL2 CUL3 CUL4B CUL5 CUTC CWC22 CWC27 CWF19L2 CYB5R4 CYBRD1 CYP51A1 CYTH1 CZIB DAAM1 DAP3 DARS2 DBF4 DBT DCAF1 DCAF10 DCAF13 DCAF16 DCAF17 DCAF6 DCLRE1A DCPH1 DCTD DCTN6 DCUN1D1 DCUN1D5 DDB1 DDHD1 DDHD2 DDX1 DDX18 DDX19B DDX20 DDX21 DDX27 DDX3X DDX42 DDX46 DDX50 DDX59 DECR1 DEGS1 DEK DENND1B DENND4C DENND6A DEPDC1 DEPDC1B DEPDC7 DHRS7 DHX16 DHX32 DHX33 DHX35 DHX36 DHX40 DHX9 DIAPH1 DIPK2A DIS3 DIS3L2 DLAT DLD DLG1 DLG3 DLGAP5 DMD DMXL1 DMXL2 DNA2 DNAAF9 DNAH14 DNAJA2 DNAJB1 DNAJB11 DNAJB4 DNAJC10 DNAJC13 DNAJC21 DNAJC3 DNAJC9 DNM1L DNMBP DOCK11 DOCK2 DPH3 DPH5 DPM1 DPY19L1 DPY19L3 DPY19L4 DSC2 DSG2 DSN1 DST DSTN DSTYK DTWD1 DUS4L DUSP10 DUSP11 DYNC1H1 DYNC1LI2 DYNLL2 DYRK3 E2F3 E2F8 EBAG9 ECHS1 ECT2 EDC3 EDEM3 EDRF1 EEA1 EEF1AKMT2 EEIG2 EFHC2 EGLN1 EGLN3 EIF1AX EIF2A EIF2AK1 EIF2AK2 EIF2B5 EIF2D EIF2S1 EIF3A EIF3B EIF3M EIF4ENIF1 EIF5 EIF5B ELAPOR2 ELF1 ELF2 ELMOD2 ELOF1 ELOVL7 ELP1 ELP4 EMC2 EMC3 EML4 ENOPH1 ENTPD7 EOLA2 EPB41L5 EPC2 EPRS1 ERAL1 ERBB3 ERBIN ERCC3 ERCC6L2 ERGIC2 ERI1 ERLIN1 ERLIN2 ERMP1 ERO1A ERP44 ESCO1 ESF1 ESYT2 ETF1 ETV3 EVI5 EXO1 EXOC1 EXOC5 EXOC6 EXOSC3 EXOSC7 EXOSC8 EXT2 EXTL2 EZH1 EZR FAABTP FAF1 FAM135A FAM204A FAM20B FAM3C FAM76B FAM8A1 FAM91A1 FANCA FANCB FANCC FANCD2 FANCI FAR1 FASTKD1 FASTKD2 FBH1 FBXL20 FBXL5 FBXO11 FBXO25 FBXO3 FBXO38 FBXO45 FBXO5 FBXO8 FBXW2 FBXW7 FCF1 FEM1B FEM1C FEN1 FER FGFR1OP2 FGGY FHIP2A FIG4 FIGNL1 FILIP1L FIRRM FKBP9 FLNB FLVCR1 FMR1 FNBP1L FNIP1 FNIP2 FNTA FOXN2 FPGT FRRS1 FRYL FSAF1 FUBP1 FUBP3 FUCA1 FUS FXR1 FYTTD1 G3BP2 GAB3 GABARAPL1 GABPA GALK2 GALNT1 GALNT2 GALNT7 GANAB GAR1 GART GAS2L3 GATB GBE1 GCC2 GCFC2 GCLC GCLM GDAP2 GDE1 GDPD1 GFM1 GFPT1 GGH GGNBP2 GGPS1 GIN1 GIPC3 GKAP1 GLG1 GLRX3 GLS GLT8D1 GLUD1 GLYR1 GMCL1 GMEB1 GMNN GNA13 GNB4 GNL2 GNPAT GNPDA2 GNPNAT1 GNPTAB GNS GOLGB1 GOLIM4 GOLT1B GOPC GOT2 GPATCH11 GPATCH2L GPBP1 GPCPD1 GPHRA GPN1 GPR180 GPR75-ASB3 GPSM2 GRAMD4 GRB10 GRK3 GRPEL1 GSDME GSPT1 GSTCD GTF2A1 GTF2B GTF2H3 GTF2H5 GTF2I GTF3C2 GTF3C3 GTPBP1 GTPBP2 GTPBP4 GTPBP8 GUF1 HACD2 HADHA HARS2 HAUS6 HBS1L HCCS HDAC1 HDAC3 HDHD2 HEATR1 HELZ HEPACAM2 HEPH HEXB HIBADH HIBCH HIGD1A HINT3 HIPK3 HIVEP1 HK1 HLTF HMGB3 HMGCL HMGCR HMGCS1 HMGXB4 HMMR HNRNPA2B1 HNRNPH2 HNRNPH3 HNRNPLL HNRNPM HNRNPU HNRNPUL2 HOOK3 HPS5 HS2ST1 HSD17B10 HSD17B12 HSD17B4 HSDL1 HSDL2 HSPA13 HSPA4 HSPA4L HSPE1-MOB4 HSPH1 HTATSF1 HTT IARS1 IARS2 IBTK ICA1 ICE1 ICE2 IDE IDH1 IER3IP1 IFNAR1 IFNAR2 IFRD1 IFT122 IFT46 IFT74 IFT81 IGF2R IGLL1 IL10RB IL18 IL6ST IMMP1L IMMP2L IMPA1 IMPDH2 INCENP INPP5B INSIG2 INTS2 INTS6L INTS7 INTS8 IPO8 IQGAP1 IRAK4 IREB2 ISOC1 IST1 ISY1 ISY1-RAB43 ITCH ITGB1BP1 ITGB3BP ITPR1 IVNS1ABP IWS1 JAK1 JAK2 JMY KAT2B KAT6A KAT7 KAT8 KATNBL1 KBTBD2 KCTD10 KCTD3 KDM3A KDM3B KDM5B KDM7A KIAA0232 KIAA1586 KIDINS220 KIF11 KIF14 KIF15 KIF16B KIF18A KIF1B KIF20A KIF21A KIF23 KIF2C KIF3A KIF4A KIF5B KIFAP3 KIFBP KIFC1 KIN KLHDC2 KLHL12 KLHL2 KLHL20 KLHL23 KLHL27 KLHL5 KLHL7 KLHL8 KMT5B KNTC1 KPNA1 KPNA4 KPNA5 KPNA6 KRIT1 KRR1 KTN1 KYNU LACTB LACTB2 LAMP1 LAMP2 LAMTOR3 LANCL1 LAP3 LARP4 LARP7 LARS1 LCA5 LDAH LEMD3 LEO1 LGALS8 LGR4 LIFR LIMS1 LIN54 LIN9 LINS1 LMNB1 LNPEP LNPK LONP2 LONRF3 LRBA LRIF1 LRP12 LRP6 LRRC28 LRRC42 LRRC47 LRRC8B LRRCC1 LSM1 LSM14A LTN1 LTV1 LYAR LYPLAL1 LYRM2 LYSMD3 MACC1 MACIR MAD2L1 MAGEC2 MAGED1 MAGT1 MALT1 MAN1A1 MAN1A2 MAN2A1 MANEA MANF MAP1A MAP2K5 MAP3K1 MAP4K3 MAP4K5 MAP7D3 MAPDA MAPK14 MAPK6 MAPK8 MAPK9 MAPKAP1 MAPRE2 MARCHF5 MARCHF6 MARCHF7 MARK2 MARK3 MARVELD1 MAT2B MBD4 MBIP MBNL1 MBNL2 MBTD1 MCCC1 MCCC2 MCL1 MCM6 MCM8 MCTS1 MCUB MDH1 MDM4 MDN1 ME2 MED1 MED13 MED20 MED4 MEF2C MELK MEMO1 MERTK METAP1 METAP2 METTL14 METTL15 METTL23 METTL2A METTL2B METTL4 METTL9 MFHAS1 MFSD1 MGA MIB1 MICOS10 MICU1 MICU2 MIER1 MIER3 MIGA1 MIMS1 MINDY2 MINDY3 MINPP1 MIOS MIPOL1 MIS12 MIS18A MISO1 MKLN1 MKRN1 MLF1 MLH1 MMGT1 MMS22L MMUT MNS1 MOB4 MOCS2 MOGS MON2 MORC3 MOSPD2 MPHOSPH9 MPRIP MRPL1 MRPL15 MRPL16 MRPL45 MRPL47 MRPS23 MRPS27 MRPS28 MRPS30 MRS2 MSANTD4 MSH3 MSH6 MSI2 MSL1 MSL2 MTA2 MTA3 MTDH MTERF3 MTF2 MTFR2 MTHFD1 MTIF2 MTMR1 MTMR2 MTMR6 MTO1 MTPAP MTR MTREX MTRF1 MTRF1L MTRR MYCBP2 MYH10 MYLK3 MYO1D MYO6 MYSM1 N4BP1 N4BP2 N4BP2L2 NAA15 NAA16 NAA35 NAA50 NADK2 NAPB NAPG NARS1 NARS2 NAT10 NBAS NBN NBPF20 NBR1 NCAM2 NCAPD2 NCAPG NCAPG2 NCAPH NCBP2 NCKAP1 NCKAP1L NCOA2 NCOA7 NDC80 NDFIP1 NDFIP2 NDUFA9 NDUFAF1 NDUFAF5 NDUFAF6 NEDD4 NEK1 NEK2 NEK9 NELFCD NETO2 NF1 NFAT5 NFE2L3 NFIL3 NFX1 NFXL1 NFYB NGLY1 NHLRC2 NIBAN1 NISCH NKRF NKTR NLN NMD3 NMI NNT NOC3L NOL10 NOL11 NOL9 NOMO2 NOP58 NOSTRIN NPC1 NPEPPS NR1D2 NR2C1 NR2C2AP NRIP1 NSMAF NSMCE2 NSMCE4A NSUN2 NSUN6 NT5C2 NT5C3A NT5DC3 NUB1 NUBPL NUCB1 NUCB2 NUDCD2 NUDT12 NUDT19 NUDT21 NUDT9 NUF2 NUFIP1 NUMB NUP107 NUP133 NUP155 NUP188 NUP205 NUP37 NUP50 NUP85 NUP88 NUS1 NXT2 OAT OCIAD1 ODR4 OFD1 OGFOD3 OPA1 ORC2 ORC3 ORC4 ORC6 ORMDL3 OSBP OSBPL11 OSBPL3 OSER1 OSGEP OSGIN2 OSTF1 OSTM1 OTUD4 OXCT1 OXR1 PAAF1 PABIR2 PABPC4L PACRGL PAFAH1B1 PAK2 PALS2 PANK1 PANK3 PANX1 PAPSS1 PARG PARL PARN PARP1 PARP14 PARPBP PASD1 PATZ1 PAXIP1 PCCA PCM1 PCMTD1 PCNA PCNX4 PCYOX1 PCYT1A PDCD11 PDCD2L PDCD6IP PDCD7 PDCL3 PDHX PDIK1L PDS5A PDS5B PDZD8 PEX3 PGM3 PGRMC1 PGRMC2 PHAF1 PHAX PHF14 PHF20 PHF20L1 PHF3 PHKA1 PHOSPHO2-KLHL23 PHTF2 PHYH PI4K2B PIAS2 PIBF1 PIGA PIGF PIGK PIGN PIGX PIK3C2A PIK3C3 PIK3CA PIK3CB PIK3CG PIK3R1 PIK3R4 PIKFYVE PIP4K2A PIP5K1B PITHD1 PITPNA PITPNB PJA2 PKN2 PKNOX1 PKP2 PLAA PLBD1 PLCG1 PLEKHA1 PLEKHA2 PLEKHA3 PLEKHA5 PLEKHF2 PLEKHH2 PLK4 PLOD2 PLRG1 PMPCA PMS2 PNMA1 PNO1 PNPLA8 POC5 POFUT4 POGLUT3 POLA1 POLG2 POLH POLR1E POLR2B POLR2G POLR3G POT1 PPID PPIP5K2 PPM1A PPM1B PPP1CB PPP1CC PPP1R12A PPP1R14C PPP1R15B PPP1R3B PPP2CB PPP2R1B PPP2R2A PPP2R2D PPP2R5A PPP2R5C PPP2R5E PPP3CB PPP3CC PPP3R1 PPP4R3A PPP4R3B PPP6C PPP6R1 PPP6R3 PPWD1 PRC1 PRDX3 PRDX4 PREP PREPL PRIM1 PRIM2 PRKAB2 PRKAR2A PRKAR2B PRKCI PRKCQ PRKRA PRMT3 PRMT9 PROS1 PRP4K PRPF18 PRPF3 PRPF39 PRPF6 PRPS1 PSAP PSMA3 PSMA4 PSMA5 PSMA6 PSMC1 PSMC3IP PSMC5 PSMD1 PSMD12 PSMD13 PSMD2 PSMD3 PSMD5 PSMD6 PSPC1 PTBP2 PTCD3 PTDSS1 PTER PTGFRN PTGR2 PTGR3 PTK2 PTP4A1 PTP4A2 PTPN11 PTPN12 PTPN9 PTPRJ PUDP PUM2 PUM3 PUS3 PUS7 PWP1 QNG1 RAB10 RAB11A RAB11FIP2 RAB12 RAB18 RAB21 RAB23 RAB27A RAB28 RAB2A RAB30 RAB3GAP1 RAB3IP RAB5A RABEP1 RABGEF1 RABL3 RACGAP1 RAD17 RAD50 RAD51 RAD54L RAD54L2 RAE1 RAF1 RALB RALGAPA1 RALGAPB RALGPS2 RAP1A RAP1GDS1 RAP2C RAPGEF6 RASSF3 RB1 RB1CC1 RBBP5 RBBP7 RBL1 RBL2 RBM25 RBM28 RBM5 RBM7 RBPJ RC3H1 RC3H2 RCC2 RCHY1 RCN1 RCN2 RDH10 RDH11 RECQL REL REST REV1 REV3L REXO2 RFC2 RFESD RFK RGPD3 RHBDD1 RHOBTB1 RHOQ RIC1 RIC8B RICTOR RIF1 RIOK1 RIOK3 RIOX2 RIT1 RLF RLIM RMDN1 RMI1 RMND1 RMND5A RNASEH2B RNASET2 RNF11 RNF13 RNF139 RNF145 RNF149 RNF168 RNF19B RNF2 RNF20 RNF6 RNF8 RNFT1 RNGTT RNMT RO60 ROCK1 ROCK2 RP2 RPA2 RPAP2 RPAP3 RPE RPIA RPL22L1 RPL39L RPL7L1 RPRD1B RPS6KA3 RRAGC RRM1 RRM2B RSBN1L RSF1 RSPRY1 RSRP1 RTCB RTF1 RTF2 RTKN2 RTN4 RTRAF RUFY1 RUFY2 RUFY3 RUMY2 RUMY3 RUMY4 RUVBL1 RYK S100PBP SACM1L SAFB SAMHD1 SAMSN1 SAR1B SARAF SART3 SASS6 SAV1 SBDS SC5D SCAF11 SCAF8 SCAI SCCPDH SCFD1 SCG3 SCML2 SCOC SCP2 SCRN3 SCYL2 SDAD1 SDCBP SDE2 SEC11A SEC22B SEC23A SEC23B SEC23IP SEC24C SEC61A1 SEC61A2 SEC63 SECISBP2 SECISBP2L SELENOI SENP2 SENP5 SENP6 SENP7 SEPHS1 SEPSECS SEPTIN11 SEPTIN2 SEPTIN7 SERBP1 SERINC1 SESN1 SESN2 SETD4 SETDB2 SETX SF3A3 SF3B3 SFT2D1 SGK3 SGO2 SGTB SHCBP1 SHLD2 SHOC2 SHOX2 SHPRH SHTN1 SIAH1 SIRT1 SKA1 SKIC3 SKIC8 SLBP SLC12A2 SLC12A6 SLC17A5 SLC18B1 SLC19A2 SLC20A1 SLC25A13 SLC25A24 SLC25A30 SLC25A32 SLC25A33 SLC25A36 SLC25A40 SLC25A46 SLC27A2 SLC30A6 SLC33A1 SLC35A1 SLC35A3 SLC35D1 SLC35D2 SLC35F5 SLC38A1 SLC38A2 SLC39A6 SLC39A7 SLC39A8 SLC39A9 SLC4A1AP SLC4A7 SLC71A1 SLC71A2 SLC7A11 SLC9D1 SLK SLMAP SLX4IP SMARCA2 SMARCA5 SMARCAD1 SMARCC1 SMC2 SMC3 SMC4 SMC5 SMC6 SMCHD1 SMG1 SMG8 SMIM15 SMS SMU1 SMURF2 SNAPC1 SNRK SNRNP48 SNX10 SNX14 SNX25 SNX27 SNX4 SNX5 SNX6 SOCS5 SOHLH2 SOS1 SOS2 SP100 SP140L SPAG16 SPART SPAST SPC25 SPCS2 SPCS3 SPECC1 SPEN SPICE1 SPIN1 SPOPL SPPL2A SPTLC2 SPTY2D1 SQLE SRFBP1 SRP54 SRP68 SRPRB SRRD SRSF1 SSRP1 SSX2IP ST3GAL2 ST3GAL5 STAM STAM2 STARD7 STAT3 STAT5B STEAP1 STEAP1B STEEP1 STIL STK17A STK38L STOML2 STRAP STRN STRN3 STT3B STX16 STX17 STX6 STX7 STXBP3 STXBP4 STXBP5 STYX SUCLA2 SUCLG2 SUCO SUDS3 SUPT20H SUPV3L1 SURF4 SUV39H2 SUZ12 SYNCRIP SYNRG TAB2 TACC1 TAF2 TAF7 TANK TAPT1 TARDBP TARS3 TATDN3 TBC1D19 TBC1D31 TBC1D7 TBCE TBK1 TBPL1 TC2N TCEAL8 TCERG1 TDG TDRD3 TENT2 TERF1 TERF2 TES TET1 TEX10 TEX30 TEX9 TFB1M TFB2M TFCP2 TFRC TGDS TGFBR1 TGFBR3 TGIF2-RAB5IF TGS1 THADA THAP12 THOC1 THOC3 THOC7 THUMPD1 TIA1 TIMELESS TIMM21 TIMM9 TIMMDC1 TIPARP TIPIN TJP1 TLK1 TM9SF2 TM9SF3 TMBIM4 TMED5 TMED9 TMEFF1 TMEM126B TMEM128 TMEM131L TMEM135 TMEM144 TMEM161B TMEM165 TMEM167A TMEM168 TMEM183A TMEM184C TMEM237 TMEM267 TMEM41B TMEM50B TMEM59 TMEM65 TMEM68 TMEM87A TMEM98 TMEM9B TMF1 TMLHE TMOD3 TMT1A TMTC3 TMX3 TNFAIP8 TNFRSF10B TNIK TNKS TNKS2 TNPO3 TNRC6B TOB1 TOGARAM1 TOMM22 TOMM70 TOP2A TOPBP1 TP53INP1 TP53TG3D TPP2 TPR TRA2A TRAF5 TRAF6 TRANK1 TRAP1 TRAPPC11 TRAPPC2 TRAPPC2L TRAPPC6B TRAPPC8 TRIB2 TRIM33 TRIM37 TRIM38 TRIM44 TRIP13 TRIQK TRMT1L TRMT2B TRMT5 TRMT6 TRMT61B TRPM7 TSLIG3A TSPAN13 TSPAN3 TTC21B TTC3 TTC32 TTF2 TTI1 TTK TTLL7 TUBE1 TUBGCP4 TUG1 TUSC3 TUT4 TVP23B TWF1 TXNDC11 TXNDC16 TXNDC9 TXNIP UAP1 UBA3 UBA5 UBA6 UBE2K UBE2Q2 UBE2V2 UBE2W UBE3A UBE4B UBN1 UBQLN1 UBR2 UBR3 UBR5 UBR7 UBXN2A UBXN4 UBXN8 UFL1 UFM1 UFSP2 UGDH UGGT1 UGGT2 UGP2 UHMK1 UPF2 UPRT URGCP UROS USO1 USP1 USP12 USP16 USP21 USP22 USP24 USP25 USP31 USP32 USP33 USP37 USP4 USP42 USP47 USP48 USP53 USP6NL USP9X USPL1 UTP14A UTP18 UTP25 UTP6 VBP1 VCL VCPIP1 VDAC3 VEZT VIRMA VPS13C VPS26A VPS29 VPS33A VPS35L VPS39 VPS41 VPS54 VRK1 VRK2 WAPL WASHC4 WASHC5 WDHD1 WDR11 WDR12 WDR19 WDR36 WDR41 WDR44 WDR45B WDR47 WDR48 WDR70 WDR82 WNK1 WRAP73 WRN WWP1 XIAP XKR3 XPNPEP1 XPO1 XPO6 XPOT XRCC4 XRCC6 XRN1 XRN2 YAE1 YIPF4 YIPF5 YME1L1 YTHDC2 YTHDF2 YWHAH ZBTB10 ZBTB11 ZBTB2 ZBTB24 ZBTB26 ZBTB34 ZBTB38 ZBTB41 ZBTB44 ZBTB5 ZC3H14 ZC3HAV1 ZDHHC17 ZDHHC2 ZDHHC7 ZEB1 ZFAND1 ZFAND5 ZFAND6 ZFP91 ZFR ZFX ZFYVE16 ZFYVE21 ZFYVE9 ZKSCAN1 ZMPSTE24 ZMYM2 ZMYM5 ZNF101 ZNF106 ZNF12 ZNF121 ZNF124 ZNF138 ZNF143 ZNF146 ZNF24 ZNF266 ZNF267 ZNF28 ZNF322 ZNF33A ZNF37A ZNF383 ZNF398 ZNF439 ZNF451 ZNF460 ZNF480 ZNF507 ZNF512 ZNF526 ZNF562 ZNF611 ZNF622 ZNF626 ZNF639 ZNF644 ZNF654 ZNF700 ZNF711 ZNF770 ZNF776 ZNF777 ZNF799 ZNF805 ZNF808 ZNF841 ZNF850 ZNF852 ZNF888 ZNF92 ZNG1A ZNHIT6 ZUP1 ZW10 ZWILCH ZXDC ZYG11B ZZZ3
